Source: Rummagene, which extracts columns of genes from supplementary tables. Genes are given as human symbols even where the study used another organism, and not in the table's order.

Genes (144): ABCC3, ACTA2, ADM, AKR1B10, AKR1C1, AKR1C2, AKT1, ALB, ATF3, B2M, BAX, BCAP29, BCL2, C5AR1, CASP1, CASP3, CASP8, CASP9, CAT, CBX3, CCL20, CCL22, CCL3, CCL4, CCL5, CCN2, CD274, CD80, CD83, CD86, CDKN1A, CES1, CHUK, CLEC4A, CREB1, CXCL1, CXCL10, CXCL8, CXCR1, CXCR4, CYCS, CYP1A1, DDIT3, DDIT4, DUSP1, EGR1, EPAS1, F2RL1, FABP4, FAS, FCGR2B, FGFR2, FN1, FOS, G6PD, GLRX, GPX1, GSK3B, GSR, GSTA4, GSTM1, GSTP1, GSTT1, H4C1, HES1, HFE, HMGB1, HMOX1, HPRT1, HSP90AA1, HSPA8, ICAM1, IFI27, IFNB1, IFNG, IKBKB, IL10, IL12A, IL12B, IL16, IL18, IL1A, IL1B, IL6, IL7R, IRF3, ITGA11, JUN, JUND, KEAP1, LMNA, LPL, LTA, MAP2K2, MAP3K14, MAPK1, MAPK14, MAPK3, MAPK8, MAPK9, MCL1, MDM2, MIF, MMP2, MMP3, MPO, MYC, MYD88, NFE2L2, NFKB1, NFKBIA, NOS2, PARP1, PKLR, PKM, PLAU, PMAIP1, POR, PPARG, PPBP, PTGS2, PTPN1, RAC1, RELA, SERPINE1, SLC2A1, SMAD2, SOD2, SQSTM1, SREBF1, TGFB1, TLR3, TLR4, TNF, TP53, TRAF6, TRPA1, TRPV1, TRPV4, TTN, TXNRD1, TXNRD2, VCAM1, XIAP
Column: JCMM-26-913-s002.docx-0-Gene_Symbol
Caption: OA treatment (Figure 1C). The details of these co‐targeted genes are list in Data **S1**  Data S1  Click here for additional data file

Paper: PMC8817122
